Paper: PMC4947707
Source: Rummagene, which extracts columns of genes from supplementary tables. Genes are given as human symbols even where the study used another organism, and not in the table's order.

Column: bjc2016199x6.docx-1-GENE
Caption: Click here for additional data file
Genes (16): ZEB2, COL1A2, FN1, MMP2, MMP9, COL1A1, FOXC2, ITGA5, ZEB1, COL3A1, MMP10, TWIST2, SNAI2, SNAI1, VIM, HMGA2

Column: bjc2016199x6.docx-2-Gene_symbol
Caption: Click here for additional data file
Genes (13): ACTB, OSMR, ZEB2, FN1, SOX2, TBP, VIM, MMP10, HMBS, CDH1, MMP9, SNAI1, STAT3
